Gene lists read by software from the paper's tables and supplementary files (Rummagene). Names were converted to human gene symbols, whatever the organism studied; row order is not kept.

Genes (1515): A1CF, AAR2, AARS1, AARS2, AARSD1, ABCE1, ABCF1, ABT1, ACIN1, ACO1, ADAD1, ADAD2, ADAR, ADARB1, ADARB2, ADAT1, ADAT2, ADAT3, AEN, AFF1, AFF2, AFF3, AFF4, AGFG1, AGO1, AGO2, AGO3, AGO4, AIMP1, AIMP2, AKAP1, AKAP17A, AKAP8, AKAP8L, ALKBH1, ALKBH5, ALKBH8, ALYREF, ANG, ANGEL1, ANGEL2, ANKHD1, ANKRD17, APEX1, API5, APOBEC1, APOBEC2, APOBEC3F, APOBEC3G, APOBEC3H, APOBEC4, APTX, AQR, ARHGEF28, ARL6IP4, ASCC1, ASH1L, ATXN1, ATXN1L, ATXN2, ATXN2L, AUH, AZGP1, BARD1, BAZ2A, BAZ2B, BCDIN3D, BCLAF1, BCLAF3, BICC1, BMS1, BOLL, BOP1, BRCA1, BRIX1, BUD13, BYSL, BZW1, BZW2, C11orf68, C1D, C1QBP, C2orf15, CACTIN, CALR, CALR3, CANX, CAPRIN1, CAPRIN2, CARHSP1, CARS1, CARS2, CASC3, CAVIN1, CCAR1, CCDC59, CCDC86, CCNT1, CCNT2, CD2BP2, CDC40, CDC5L, CDK5RAP1, CDK9, CEBPZ, CELF1, CELF2, CELF3, CELF4, CELF5, CELF6, CHERP, CHTOP, CIRBP, CLASRP, CLK1, CLK2, CLK3, CLK4, CLP1, CMSS1, CNBP, CNOT1, CNOT10, CNOT11, CNOT2, CNOT3, CNOT4, CNOT6, CNOT6L, CNOT7, CNOT8, CNOT9, CNP, CPEB1, CPEB2, CPEB3, CPEB4, CPSF1, CPSF2, CPSF3, CPSF4, CPSF4L, CPSF6, CPSF7, CRNKL1, CRYZ, CSDC2, CSDE1, CSTF1, CSTF2, CSTF2T, CSTF3, CTIF, CTU1, CTU2, CWC15, CWC22, CWC25, CWC27, CWF19L1, CWF19L2, DALRD3, DAP3, DARS1, DARS2, DAZ1, DAZ2, DAZ3, DAZ4, DAZAP1, DAZL, DBR1, DCAF13, DCP1A, DCP1B, DCP2, DCPS, DDX1, DDX10, DDX17, DDX18, DDX19A, DDX19B, DDX20, DDX21, DDX23, DDX24, DDX25, DDX27, DDX28, DDX31, DDX39A, DDX39B, DDX3X, DDX3Y, DDX4, DDX41, DDX42, DDX43, DDX46, DDX47, DDX49, DDX5, DDX50, DDX51, DDX52, DDX53, DDX54, DDX55, DDX56, DDX59, DDX6, DDX60, DDX60L, DEK, DENR, DGCR8, DHX15, DHX16, DHX29, DHX30, DHX32, DHX33, DHX34, DHX35, DHX36, DHX37, DHX38, DHX40, DHX57, DHX58, DHX8, DHX9, DICER1, DIMT1, DIS3, DIS3L, DIS3L2, DKC1, DNAAF2, DNAAF6, DNAJC17, DNAJC21, DND1, DNMT1, DNMT3B, DNTTIP2, DQX1, DRG1, DRG2, DROSHA, DUS1L, DUS3L, DUS4L, DUSP11, DYNC1H1, DYNLL1, DZIP1, DZIP1L, DZIP3, EARS2, EBNA1BP2, EDC3, EDC4, EED, EEF1A1, EEF1A2, EEF1AKMT2, EEF1B2, EEF1D, EEF1E1, EEF1G, EEF2, EEF2K, EEFSEC, EFTUD2, EIF1, EIF1AD, EIF1AX, EIF1AY, EIF1B, EIF2A, EIF2AK1, EIF2AK2, EIF2AK3, EIF2AK4, EIF2B1, EIF2B2, EIF2B3, EIF2B4, EIF2B5, EIF2D, EIF2S1, EIF2S2, EIF2S3, EIF3A, EIF3B, EIF3C, EIF3CL, EIF3D, EIF3E, EIF3G, EIF3H, EIF3I, EIF3J, EIF3K, EIF3L, EIF3M, EIF4A1, EIF4A2, EIF4A3, EIF4B, EIF4E, EIF4E1B, EIF4E2, EIF4E3, EIF4ENIF1, EIF4G1, EIF4G2, EIF4G3, EIF4H, EIF5, EIF5A, EIF5A2, EIF5AL1, EIF5B, EIF6, ELAC1, ELAC2, ELAVL1, ELAVL2, ELAVL3, ELAVL4, EMG1, ENDOG, ENDOU, ENDOV, ENOX1, ENOX2, EPRS1, ERAL1, ERI1, ERI2, ERI3, ERN1, ERN2, ESF1, ESRP1, ESRP2, ESS2, ETF1, EWSR1, EXO1, EXOG, EXOSC1, EXOSC10, EXOSC2, EXOSC3, EXOSC4, EXOSC5, EXOSC6, EXOSC7, EXOSC8, EXOSC9, EZH2, FAM120A, FAM120B, FAM120C, FARS2, FARSA, FARSB, FASTK, FASTKD1, FASTKD2, FASTKD3, FASTKD4, FASTKD5, FAU, FBL, FBLL1, FBXO17, FCF1, FDXACB1, FIP1L1, FMR1, FRG1, FTO, FTSJ1, FTSJ3, FUBP1, FUBP3, FUS, FXR1, FXR2, FYTTD1, G3BP1, G3BP2, GAPDH, GAR1, GATB, GATC, GCFC2, GEMIN2, GEMIN4, GEMIN5, GEMIN6, GEMIN7, GEMIN8, GFM1, GFM2, GLE1, GNL1, GNL2, GNL3, GNL3L, GPATCH1, GPATCH4, GPATCH8, GPKOW, GRSF1, GRWD1, GSPT1, GSPT2, GTF2F1, GTF3A, GTPBP1, GTPBP10, GTPBP2, GTPBP3, GTPBP4, GUF1, HABP4, HARS1, HARS2, HBS1L, HDLBP, HEATR1, HELZ, HELZ2, HENMT1, HEXIM1, HEXIM2, HINT3, HNRNPA0, HNRNPA1, HNRNPA1L2, HNRNPA2B1, HNRNPA3, HNRNPAB, HNRNPC, HNRNPCL1, HNRNPD, HNRNPF, HNRNPH1, HNRNPH2, HNRNPH3, HNRNPK, HNRNPL, HNRNPM, HNRNPR, HNRNPU, HNRNPUL1, HNRNPUL2, HTATSF1, IARS1, IARS2, IFIH1, IFIT1, IFIT1B, IFIT2, IFIT3, IFIT5, IGF2BP1, IGF2BP2, IGF2BP3, IGHMBP2, ILF2, ILF3, IMP3, IMP4, INTS1, INTS10, INTS11, INTS12, INTS2, INTS3, INTS4, INTS5, INTS6, INTS6L, INTS7, INTS8, INTS9, IPO11, IPO13, IPO4, IPO5, IPO7, IPO8, IPO9, IREB2, ISG20, ISG20L2, ISY1, JAKMIP1, KARS1, KAT8, KGD4, KHDC1, KHDC1L, KHDRBS1, KHDRBS2, KHDRBS3, KHNYN, KHSRP, KIN, KPNB1, KRR1, L1TD1, LARP1, LARP1B, LARP4, LARP4B, LARP6, LARP7, LARS1, LARS2, LAS1L, LCMT2, LENG9, LIN28A, LIN28B, LONP1, LRPPRC, LRRC47, LRRFIP1, LRRFIP2, LSG1, LSM1, LSM10, LSM11, LSM12, LSM14A, LSM14B, LSM2, LSM3, LSM4, LSM5, LSM6, LSM7, LUC7L, LUC7L2, LUC7L3, LUZP4, MAEL, MAGOH, MAGOHB, MAK16, MARF1, MARS2, MATR3, MAZ, MBNL1, MBNL2, MBNL3, MCTS1, MECP2, MEPCE, METTL1, METTL14, METTL25B, METTL2A, METTL2B, METTL3, METTL5, MEX3A, MEX3B, MEX3C, MEX3D, MIF4GD, MKRN1, MKRN2, MKRN3, MOV10, MOV10L1, MPHOSPH10, MPHOSPH6, MRM1, MRM2, MRM3, MRPL1, MRPL10, MRPL11, MRPL12, MRPL13, MRPL14, MRPL15, MRPL16, MRPL17, MRPL18, MRPL19, MRPL2, MRPL20, MRPL21, MRPL22, MRPL23, MRPL24, MRPL27, MRPL28, MRPL3, MRPL30, MRPL32, MRPL33, MRPL34, MRPL35, MRPL36, MRPL37, MRPL38, MRPL39, MRPL4, MRPL40, MRPL41, MRPL42, MRPL43, MRPL44, MRPL45, MRPL46, MRPL47, MRPL48, MRPL49, MRPL50, MRPL51, MRPL52, MRPL53, MRPL54, MRPL55, MRPL57, MRPL58, MRPL9, MRPS10, MRPS11, MRPS12, MRPS14, MRPS15, MRPS16, MRPS17, MRPS18A, MRPS18B, MRPS18C, MRPS2, MRPS21, MRPS22, MRPS23, MRPS24, MRPS25, MRPS26, MRPS27, MRPS28, MRPS30, MRPS31, MRPS33, MRPS34, MRPS35, MRPS5, MRPS6, MRPS7, MRPS9, MRRF, MRTO4, MSI1, MSI2, MSL3, MTERF4, MTFMT, MTG1, MTHFSD, MTIF2, MTIF3, MTO1, MTPAP, MTREX, MTRF1, MTRF1L, MTRFR, MVP, MYEF2, N4BP1, NAA38, NAF1, NANOS1, NANOS2, NANOS3, NARS1, NARS2, NAT10, NCBP1, NCBP2, NCBP3, NELFE, NFX1, NGDN, NHP2, NIP7, NKRF, NMD3, NOA1, NOB1, NOC2L, NOC3L, NOC4L, NOCT, NOL10, NOL11, NOL12, NOL3, NOL6, NOL7, NOL8, NOL9, NOLC1, NOM1, NONO, NOP10, NOP14, NOP16, NOP2, NOP53, NOP56, NOP58, NOP9, NOVA1, NOVA2, NPM1, NPM2, NPM3, NR0B1, NSA2, NSRP1, NSUN2, NSUN3, NSUN4, NSUN5, NSUN6, NSUN7, NUCLEOLIN, NUDT16, NUDT16L1, NUDT21, NUFIP1, NUFIP2, NUP153, NUP42, NUTF2, NXF1, NXF2, NXF2B, NXF3, NXT1, NXT2, NYNRIN, OAS1, OAS2, OAS3, OASL, PA2G4, PABPC1, PABPC1L, PABPC1L2A, PABPC1L2B, PABPC3, PABPC4, PABPC4L, PABPC5, PABPN1, PABPN1L, PAIP1, PAIP2, PAIP2B, PAN2, PAN3, PAPOLA, PAPOLB, PAPOLG, PARK7, PARN, PARP1, PARP12, PARP4, PARS2, PATL1, PATL2, PCBP1, PCBP2, PCBP3, PCBP4, PCF11, PDCD11, PDCD4, PDCD7, PDE12, PEG10, PELO, PES1, PHAX, PHF5A, PHRF1, PIH1D1, PIH1D2, PIN4, PINX1, PIWIL1, PIWIL2, PIWIL3, PIWIL4, PLD6, PLRG1, PNLDC1, PNN, PNO1, PNPT1, PNRC2, POLDIP3, POLR1E, POLR1G, POLR2A, POLR2B, POLR2D, POLR2E, POLR2F, POLR2G, POLR2H, POLR2I, POLR2J, POLR2J2, POLR2J3, POLR2K, POLR2L, POLRMT, POP1, POP4, POP5, POP7, PPAN, PPARGC1A, PPARGC1B, PPIE, PPIH, PPIL3, PPIL4, PPP1R10, PPP1R8, PPRC1, PPWD1, PQBP1, PRDX1, PRIM1, PRKDC, PRKRA, PRORP, PRP4K, PRPF18, PRPF19, PRPF3, PRPF31, PRPF38A, PRPF38B, PRPF39, PRPF4, PRPF40A, PRPF40B, PRPF6, PRPF8, PRR3, PSIP1, PSMA1, PSMA6, PSPC1, PSTK, PTBP1, PTBP2, PTBP3, PTCD1, PTCD2, PTCD3, PTGES3, PTGES3L-AARSD1, PTRH1, PTRH2, PTRHD1, PUF60, PUM1, PUM2, PUM3, PURA, PURB, PURG, PUS1, PUS10, PUS3, PUS7, PUS7L, PUSL1, PWP2, PYM1, QKI, QRSL1, QTRT1, QTRT2, R3HCC1, R3HCC1L, R3HDM1, R3HDM2, RAE1, RALY, RALYL, RAMAC, RAN, RANBP17, RANBP2, RANBP6, RARS1, RARS2, RAVER1, RAVER2, RBBP6, RBFOX1, RBFOX2, RBFOX3, RBM10, RBM11, RBM12, RBM12B, RBM14, RBM15, RBM15B, RBM17, RBM18, RBM19, RBM20, RBM22, RBM23, RBM24, RBM25, RBM26, RBM27, RBM28, RBM3, RBM33, RBM34, RBM38, RBM39, RBM4, RBM41, RBM42, RBM43, RBM44, RBM45, RBM46, RBM47, RBM48, RBM4B, RBM5, RBM6, RBM7, RBM8A, RBMS1, RBMS2, RBMS3, RBMX, RBMX2, RBMXL1, RBMXL2, RBMXL3, RBMY1A1, RBMY1B, RBMY1D, RBMY1E, RBMY1F, RBMY1J, RBPMS, RBPMS2, RC3H1, RC3H2, RCL1, RDM1, REPIN1, REXO1, REXO2, REXO4, RIDA, RIGI, RIOK1, RIOK2, RIOK3, RNASE1, RNASE10, RNASE11, RNASE12, RNASE13, RNASE2, RNASE3, RNASE4, RNASE6, RNASE7, RNASE8, RNASE9, RNASEH1, RNASEH2A, RNASEH2B, RNASEH2C, RNASEK, RNASEL, RNASET2, RNF113A, RNF113B, RNF17, RNGTT, RNH1, RNMT, RNPC3, RNPS1, RO60, RP9, RPF1, RPF2, RPL10, RPL10A, RPL10L, RPL11, RPL12, RPL13, RPL13A, RPL14, RPL15, RPL17, RPL18, RPL18A, RPL19, RPL21, RPL22, RPL22L1, RPL23, RPL23A, RPL24, RPL26, RPL26L1, RPL27, RPL27A, RPL28, RPL29, RPL3, RPL30, RPL31, RPL32, RPL34, RPL35, RPL35A, RPL36, RPL36A, RPL36AL, RPL37, RPL37A, RPL38, RPL39, RPL39L, RPL3L, RPL4, RPL41, RPL5, RPL6, RPL7, RPL7A, RPL7L1, RPL8, RPL9, RPLP0, RPLP1, RPLP2, RPP14, RPP21, RPP25, RPP25L, RPP30, RPP38, RPP40, RPS10, RPS11, RPS12, RPS13, RPS14, RPS15, RPS15A, RPS16, RPS17, RPS18, RPS19, RPS19BP1, RPS2, RPS20, RPS21, RPS23, RPS24, RPS25, RPS26, RPS27, RPS27A, RPS27L, RPS28, RPS29, RPS3, RPS3A, RPS4X, RPS4Y1, RPS4Y2, RPS5, RPS6, RPS7, RPS8, RPS9, RPSA, RPUSD1, RPUSD2, RPUSD3, RPUSD4, RRBP1, RRP1, RRP12, RRP15, RRP1B, RRP36, RRP7A, RRP8, RRP9, RRS1, RSL1D1, RSL24D1, RSRC1, RTCA, RTF1, RTL3, RUVBL1, RUVBL2, SAFB, SAFB2, SAMD4A, SAMD4B, SAMHD1, SAP18, SARNP, SARS2, SART1, SART3, SBDS, SCAF1, SCAF11, SCAF4, SCAF8, SECISBP2, SECISBP2L, SEPSECS, SERBP1, SETD1A, SETD1B, SETD7, SETX, SF1, SF3A1, SF3A2, SF3A3, SF3B1, SF3B2, SF3B3, SF3B4, SF3B5, SF3B6, SFPQ, SFSWAP, SHQ1, SIDT1, SIDT2, SKIC2, SKIC8, SLBP, SLC4A1AP, SLIRP, SLTM, SLU7, SMAD1, SMAD2, SMAD3, SMAD4, SMAD5, SMAD6, SMAD7, SMAD9, SMG1, SMG5, SMG6, SMG7, SMG8, SMG9, SMN1, SMN2, SMNDC1, SND1, SNIP1, SNRNP200, SNRNP25, SNRNP27, SNRNP35, SNRNP40, SNRNP48, SNRNP70, SNRPA, SNRPA1, SNRPB, SNRPB2, SNRPC, SNRPD1, SNRPD2, SNRPD3, SNRPE, SNRPF, SNRPG, SNRPN, SNU13, SNUPN, SNW1, SON, SPATS2, SPATS2L, SPEN, SPOUT1, SRA1, SRBD1, SREK1, SRFBP1, SRP14, SRP19, SRP54, SRP68, SRP72, SRP9, SRPK2, SRPRA, SRRM1, SRRM2, SRRM3, SRRM4, SRRT, SRSF1, SRSF10, SRSF11, SRSF12, SRSF2, SRSF3, SRSF4, SRSF5, SRSF6, SRSF7, SRSF8, SRSF9, SSB, SSU72, STAU1, STAU2, STN1, STRAP, STRBP, SUB1, SUGP1, SUGP2, SUPT4H1, SUPT5H, SUPT6H, SUPV3L1, SURF6, SUZ12, SWT1, SYF2, SYMPK, SYNCRIP, TAF15, TAF9, TARBP1, TARBP2, TARDBP, TARS1, TARS2, TARS3, TBL3, TCERG1, TCOF1, TDRD1, TDRD10, TDRD12, TDRD3, TDRD5, TDRD6, TDRD7, TDRD9, TDRKH, TEFM, TENT2, TENT4A, TENT4B, TENT5A, TEP1, TERT, TEX13A, TFAM, TFB1M, TFB2M, TFIP11, TGS1, THG1L, THOC1, THOC2, THOC3, THOC5, THOC6, THOC7, THRAP3, THUMPD1, THUMPD2, THUMPD3, TIA1, TIAL1, TIPARP, TLR3, TLR7, TLR8, TNPO1, TNPO2, TNPO3, TNRC6A, TNRC6B, TNRC6C, TOE1, TOP1, TOP3B, TPR, TRA2A, TRA2B, TRDMT1, TRIM21, TRIM25, TRIM56, TRIM71, TRIT1, TRMT1, TRMT10A, TRMT10B, TRMT10C, TRMT11, TRMT112, TRMT13, TRMT1L, TRMT2A, TRMT2B, TRMT44, TRMT5, TRMT6, TRMT61A, TRMT61B, TRMU, TRNAU1AP, TRNT1, TRPT1, TRUB1, TRUB2, TSEN15, TSEN2, TSEN34, TSEN54, TSFM, TSLIG3A, TSLIG3B, TSLIG3C, TSN, TSNAX, TSR1, TSR2, TSR3, TST, TTF2, TUFM, TUT1, TUT4, TUT7, TXNL4A, TXNL4B, TYW1, TYW2, TYW3, TYW5, U2AF1, U2AF1L4, U2AF2, U2SURP, UBA1, UBA52, UBAP2, UBAP2L, UBTF, UHMK1, UNK, UNKL, UPF1, UPF2, UPF3A, UPF3B, URB1, URB2, URM1, USB1, USP10, USP39, UTP11, UTP14A, UTP14C, UTP15, UTP18, UTP20, UTP23, UTP3, UTP6, VARS1, VARS2, WARS1, WARS2, WBP4, WDR12, WDR3, WDR36, WDR4, WDR43, WDR46, WDR5, WDR83, WRAP53, XAB2, XPO1, XPO4, XPO5, XPO6, XPO7, XPOT, XRCC6, XRN1, XRN2, YARS1, YARS2, YBX1, YBX2, YRDC, YTHDC1, YTHDC2, YTHDF1, YTHDF2, YTHDF3, ZC3H10, ZC3H11A, ZC3H12A, ZC3H12B, ZC3H12C, ZC3H12D, ZC3H13, ZC3H14, ZC3H15, ZC3H18, ZC3H3, ZC3H4, ZC3H6, ZC3H7A, ZC3H7B, ZC3H8, ZC3HAV1, ZC3HAV1L, ZC3HC1, ZCCHC13, ZCCHC14, ZCCHC17, ZCCHC2, ZCCHC24, ZCCHC3, ZCCHC7, ZCCHC8, ZCCHC9, ZCRB1, ZFC3H1, ZFP36, ZFP36L1, ZFP36L2, ZFR, ZFR2, ZGPAT, ZMAT2, ZMAT3, ZMAT5, ZNF239, ZNF326, ZNF346, ZNF385A, ZNF473, ZNF579, ZNF598, ZNF622, ZNF638, ZNF768, ZNFX1, ZNHIT6, ZRANB2, ZRSR2
Column: aging-15-204469-s003.xlsx-All_limma-Supplementary_Table_1_The_genomic_difference_of_the_RBPs_between_control_and_OA_samples
Caption: and OA samples of the GSE114007 cohort, including 38 up-regulated and 24 down-regulated genes (**Supplementary Table 1**)

Paper: PMC9876643
